Paper: PMC9008988
Source: Rummagene, which extracts columns of genes from supplementary tables. Genes are given as human symbols even where the study used another organism, and not in the table's order.

Column: 12864_2022_8491_MOESM7_ESM.xlsx-Table_S3_Annotation_of_mutation-Genes_without_Clinvar_registration_for_Crohn_IBDs
Caption: 15 abstracts are summarized in Table 2 and detailed in the Supplementary Information (Table S**4**)  Additional file 7: Table S4. Mutations of associated to genes not annotated in other databases
Genes (98): TRAIP, IL27, IL4, CCR5, SLC15A1, TNFSF8, NFKB1, CX3CR1, SLC39A8, ZNF365, TCN2, DMBT1, PTPN2, PTPN22, HNRNPD, NOS2, HLA-G, MUC3A, HLA-DQA2, TNFSF15, CSF2RB, SLCO3A1, IL12B, CFTR, NAT2, IFNG, NCF2, HNF4A, IFNA10, ERAP2, SFTPD, NKX2-3, TLR5, CD40LG, PPARG, MAP3K8, TNFAIP3, BPI, NFKBIA, MYO9B, IL1B, GSTT1, ACE, DUOX2, NCF4, CD24, MUC2, IL1RN, BTNL2, UCP2, NLRP3, CYP2A6, IL4R, ICAM1, NOD1, DLG1, SMAD3, CXCR4, IRF1, CARD9, APOE, KRAS, KCNN4, JAK2, EPX, IL23A, CALCOCO2, ATG16L2, STAT3, CREM, TNFRSF1A, DEFB1, TLR1, DLG5, MAGI3, PTGS2, POU5F1, MIF, MEFV, DNAH12, SLC11A1, MST1, TNFRSF1B, CD14, PTEN, IL16, TLR4, ORMDL3, CLEC2D, ULK1, IL18, CXCL16, CSF1R, IFNA4, MTRR, CCR2, TLR9, TLR6

Column: 12864_2022_Article_8491.nxml--Gene
Caption: A total of 1**2**  Genes with experimental variants associated with CD mentioned by less than 15 abstracts. Details are provided in Table S1. * denotes manual additionTNFAIP3TNFRSF1ATNFRSF1BTNFSF8TRAIPUCP2ULK1XIAPZNF365
Genes (31): IL23R, STAT3, KRAS, TLR9, IL1RN, ICAM1, ABCB1, ATG16L1, TLR4, TNFSF15, IRGM, NLRP3, IL12B, SLC22A5, DLG5, MEFV, PTPN2, IL10, NFKB1, IL23A, IL6, IL1B, IL10RA, PTPN22, IFNG, CD14, NOD2, NOD1, TNF, IL4, SLC22A4

Column: 12864_2022_Article_8491.nxml--ACE
Genes (13): BDKRB1, AGT, APOE, ATG16L2, CALCOCO2, CARD9, CCR2, CCR5, CD24, BPI, AGER, BTNL2, CD40LG

Column: 12864_2022_Article_8491.nxml--CFTR
Genes (13): CYP2A6, DNAH12, CX3CR1, CXCR4, CREM, CSF2RB, DEFB1, CXCL16, CSF1R, DLG1, CLEC2D, DMBT1, DUOX2

Column: 12864_2022_Article_8491.nxml--EPX
Genes (13): IFNA4, GSTT1, HSPA1L, HLA-G, FAS, HSPA4, ERAP2, FUT2, HLA-DQA2, GC, IFNA10, HNF4A, HNRNPD

Column: 12864_2022_Article_8491.nxml--IL10RB
Genes (13): IL27, JAK2, IRF5, IL4R, IRF1, IL18, MAP3K8, MLN, MIF, KRT8, KCNN4, MAGI3, IL16

Column: 12864_2022_Article_8491.nxml--MST1
Genes (13): ORMDL3, PPARG, NFKBIA, PTEN, NCF2, MYO9B, MUC2, MTRR, NAT2, NCF4, MUC3A, NOS2, POU5F1

Column: 12864_2022_Article_8491.nxml--PTGS2
Genes (12): SLC15A1, SLC11A1, TLR5, SLC22A1, TIMP1, SFTPD, REEP6, SLCO3A1, TCN2, SLC39A8, TLR1, SMAD3

Column: 12864_2022_Article_8491.nxml--TLR6
Genes (9): TNFRSF1B, ULK1, TRAIP, TNFSF8, UCP2, XIAP, TNFAIP3, TNFRSF1A, ZNF365

Column: 12864_2022_8491_MOESM8_ESM.xlsx-Table_S4_Other_genetic_alterati-Gen
Caption: the location of the variants that were not found in ClinVar (Tables S4 and S**5**)  Additional file 8: Table S5. Annotation for genes categorized as other genetic associations
Genes (70): UBE2L3, CADM1, IL33, SLC2A4RG, PRG2, EXOC2, PRG3, UCN, FASLG, CLDN2, TEF, CCR6, STAT5A, IL1R1, FCHSD2, PSORS1C1, IKZF3, CUL2, ZFP36L1, RBX1, RNF186, KLF3, TBC1D1, UBE2D1, GSDMB, IPMK, IRF4, PRDM1, TCERG1L, SOX11, HLA-DQA1, CNTNAP2, MMD2, RASGRP1, USP25, RNASET2, RAP1A, FOXP2, PTPRC, EMSY, PSMG1, FOS, AKAP1, CEBPA, EP300, CCL2, SPMIP7, PDCD1, CCNY, ADAM30, TXK, CPEB4, FADS1, CCL7, VAMP3, ICOSLG, ITGA4, TAGAP, RPL7, CSF2, RIPK2, PRDX5, IKZF1, AKAP11, SMNDC1, HLA-DQB1, TNFSF11, AIF1, HLA-B, REL

Column: 12864_2022_8491_MOESM6_ESM.xlsx-Table_S2_Genes_experimental_var-Gene
Caption: complications, and Visual impairment. These symptoms are among common abnormalities detected in IBD patients [5**3**]  Additional file 6: Table S3. Details of the 126 genes categorized as experimental evidence for CD
Genes (126): IRF5, EPX, NOD2, TLR1, XIAP, DMBT1, TIMP1, IL23A, IFNG, TLR4, CXCR4, KRAS, TLR5, MYO9B, PTGS2, TNFSF15, ACE, MAP3K8, IL23R, DLG1, GC, CXCL16, IL10RA, SLC22A4, HLA-DQA2, JAK2, HSPA1L, SLC39A8, CD14, SLC22A5, IRGM, BTNL2, AGER, TNFAIP3, MLN, NLRP3, MTRR, IL1B, UCP2, CCR5, CSF1R, SFTPD, CSF2RB, CX3CR1, MUC3A, POU5F1, ULK1, NOD1, NFKB1, CLEC2D, STAT3, PPARG, IL10, IFNA10, TRAIP, MIF, MUC2, CCR2, SLC22A1, HNRNPD, FUT2, SLCO3A1, IRF1, BDKRB1, IL27, CREM, CALCOCO2, TLR9, FAS, TNFRSF1A, NAT2, MST1, HLA-G, NKX2-3, CD40LG, TNFSF8, TCN2, ATG16L2, NOS2, NCF2, CARD9, PTPN22, PTPN2, NFKBIA, DUOX2, IL4R, MAGI3, ATG16L1, SLC11A1, HNF4A, SMAD3, MEFV, AGT, IFNA4, KRT8, IL16, IL18, REEP6, IL12B, TNF, CFTR, IL1RN, DLG5, KCNN4, IL4, NCF4, GSTT1, TNFRSF1B, APOE, IL6, ERAP2, ZNF365, CD24, SNX20, ABCB1, ORMDL3, TLR6, HSPA4, PTEN, DNAH12, IL10RB, SLC15A1, CYP2A6, DEFB1, BPI, ICAM1

Column: 12864_2022_8491_MOESM5_ESM.xlsx-Hoja1-Table_S2_Gene_list_derived_from_GWAS_Catalog_review
Caption: We also used GWAS Catalog [30] as a source of gene information. From **2**  Additional file 5: Table S2. Annotations for 133 genes from GWAS Catalog associated to CD
Genes (133): TSPAN14, RIPK2, CDC37, DNMT3A, UBE2D1, IL18RAP, SMAD3, OSMR, PRDX5, IRGM, ADAM30, TYK2, PUS10, IL2RA, UBE3D, IL33R, FCGR2A, SLAMF8, TXK, SP140, CDKAL1, TNF, PLA2G4A, GSDMB, PTPN22, CNTNAP2, CDH13, CLN3, SMURF1, RNASET2, TEF, PTPN2, BACH2, STAT3, ELF1, TAB2, TBC1D1, SBNO2, KSR1, GPR65, IL23R, ADCY3, HLA-B, DAP, CREM, PDCD1, BTNL2, ATG16L1, CCL2, IL27, BSN, ICOSLG, GPR35, ITLN1, TCERG1L, IRF1, INAVA, NKX2-3, RFT1, SLC2A4RG, BRD2, FASLG, HLA-DQB1, AKAP11, HORMAD2, IRF4, JAK2, MUC19, REL, SMNDC1, TNFSF11, IKZF1, SLC22A23, UBE2L3, MLN, ZMIZ1, PRDM1, TAGAP, HLA-DQA1, LACC1, FOS, CYLD, VAMP3, CARD9, CCNY, IL1R1, CSF2, IPMK, SNX20, RBX1, STAT4, FOSL2, PLCL1, GCKR, SOX11, ZFP36L1, TNFSF15, TRAF3IP2, FUT2, KLF3, RASGRP1, IKZF3, LPP, NCF4, ERAP2, NFATC1, DENND1B, CEBPA, IL12B, RSPO3, CUL2, MST1, BLTP1, NDFIP1, NOD2, BANK1, PTPRC, CPEB4, IFNGR2, CD40, PSORS1C1, UCN, FCHSD2, FADS1, LRRK2, THADA, MAP3K8, ANKRD55, ITGA4, IL10, EMSY, JAZF1, AKAP1
